Gene lists read by software from the paper's tables and supplementary files (Rummagene). Names were converted to human gene symbols, whatever the organism studied; row order is not kept.

Genes (45): C1R, CDKN1A, CUL4A, DICER1, DNMT1, EGFR, EP300, EPHA5, FANCA, FANCD2, FLCN, FLT4, GATA2, GNAS, HNF1A, IKBKE, IL7R, IRS2, KAT6A, KDM6A, KDR, KMT2C, LRP1B, MAP3K1, MC1R, MET, MSH6, NOTCH3, NOTCH4, PARP4, PDGFRA, PMS2, PRKDC, PRSS1, RET, RNF43, ROS1, SETBP1, TENT5C, TERT, TET2, TSC1, WRN, XPC, XRCC1
Column: Supplemental_Table_3.xlsx-Sheet1-Gene
Caption: Supplemental_Table_3 – Supplemental material for Axitinib overcomes multiple imatinib resistant cKIT mutations including the gatekeeper mutation T670I in gastrointestinal stromal tumors  Click here for additional data file

Paper: PMC6535728
